Source: Rummagene, which extracts columns of genes from supplementary tables. Genes are given as human symbols even where the study used another organism, and not in the table's order.

Genes (233): ACBD5 ACE2 ACY1 ACY3 ADA AFDN AGFG1 AHSP AIMP2 AKAP7 ANK3 ANPEP APRT ARFGAP2 ARHGAP1 ARHGEF16 ATG3 ATP1A1 ATP1B1 ATP5MK ATP6V1E1 BACC1 BCAS1 C1orf116 C3 C5 C6 C6orf132 C8B CALML4 CAPN5 CASP1 CD14 CD163 CD2AP CDH1 CDH17 CDHR2 CDHR5 CES1 CGN CHGB CHTOP CISD1 CLTB COBL COL15A1 COL18A1 CPD CRACD CRIP2 CRYBG2 CTTN CYGB DHX9 DMD DPP4 DSG2 EEA1 EIF2S2 EIF4EBP1 EIF5B ELOB EMB ENPEP ENPP3 ENSA EPB41L3 EPCAM EPS15 EPS8L3 ESPN EVI2B EZR F11R F2 FABP2 FABP5 FAM234A FAS FBN1 FBP1 FDX1 FHL2 FOLR2 GAR1 GCHFR GCLC GDA GLIPR2 GNG10 GNG12 GOLGA5 GOLIM4 GOLM2 GPA33 GSTM2 GZMA HCFC1 HEBP2 HGD HLA-A HSPA2 HSPA4 IFI30 ITGA7 JAM3 JPT1 KARS1 KCTD12 KIAA1671 LAD1 LAMC2 LAMTOR1 LASP1 LCT LDHA LIMS2 LMO7 LRRFIP1 LSM14A LSR LUZP1 LY75 MAP7 MDK MEP1B MFAP4 MGST3 MISP MUC13 MYG1 MYO15B MYO1A MYO1D MYO7B NAALADL1 NDE1 NECTIN1 NEGR1 NHERF1 NIBAN2 NID2 NPC1L1 NUBP1 NUCB1 NUDT5 NUDT9 NUFIP2 NUMB NUP50 PAG1 PARK7 PBLD PBXIP1 PCDH1 PCNA PCSK1N PDLIM5 PFDN5 PFN1 PGLS PKLR PKP2 PKP3 PLS1 PON1 PON2 PPP3R1 PPP4R2 PRAP1 PROS1 PRR15 PRRC2C PSMD11 PSME1 PSMF1 PYM1 RAB23 RAN RBBP7 RBM14 RPA1 RPL28 RPLP1 RPS12 RSRC2 RUVBL1 S100A14 SAA4 SAFB2 SBSPON SCARB1 SCFD1 SDC4 SELENOS SERPIND1 SF3B1 SLC15A1 SLC5A1 SMIM24 SMPD3 SNAP23 SNAPIN SNRPF SPINT2 SQSTM1 SRSF11 ST14 SULT1B1 SUMO2 SUMO3 TAGLN2 TGFB1I1 TKT TMEM109 TMEM192 TMPRSS15 TNIK TOR1AIP2 TP53I3 TRIM28 TSR2 TUBA1C UBE2I UGT2B7 VIL1 VILL WARS1 YBX3 YTHDF3 ZC3H4 ZDHHC5
Column: pr1c00447_si_002.xlsx-Table_S1-Table_S1_Differentially_expressed_proteins_during_ischemia-reperfusion
Caption: pr1c00447_si_002.xlsx

Genes (159): AAK1 ABCF1 ABLIM1 ACIN1 AGFG1 AHNAK AKT1S1 AMPD2 ANKS4B ANP32B ARHGEF16 ARHGEF5 ARID1A ATF2 ATF7 ATP2B1 C1orf21 C2CD2L CANX CARMIL1 CAST CAVIN1 CBX3 CCDC86 CCNL1 CDHR5 CFL1 CGN CLDN15 CNOT12 CTNND1 CTR9 CTTN DACT3 DAP DEK DKC1 DMTN DPYSL3 DSP DSTN DYNC1LI1 EML4 EPB41L3 ERBB2 ESPN FCHO2 FLNC GATAD2A GCFC2 GORASP2 GPA33 GPALPP1 HEXIM2 HIRIP3 HMGA1 HNRNPA3 HNRNPC HNRNPK HNRNPU HNRNPUL2 HS1BP3 HTATSF1 INF2 IWS1 JPT1 JUNB KCTD12 KNG1 LAD1 LARP1 LARP7 LCT LEO1 LIG1 LIN37 LMNA LMO7 MAP1S MAP3K7 MAP4 MAP7D1 MAPK1 MAPT MARCKS MBP MISP MPHOSPH10 MTDH MYH11 MYO7B MYO9B NAPRT NDRG1 NDRG2 NELFE NES NHERF1 NIBAN2 NUCKS1 PABIR1 PAG1 PBXIP1 PCM1 PDHA1 PDLIM2 PHACTR4 PPP1R1B PPP1R1C PRR12 PXN RABL6 RAD23B RALBP1 RETREG2 RIC8A RPRD1B RPS6 RRP8 SEC16A SEC22B SEC61B SEC62 SH3KBP1 SLTM SLU7 SMIM24 SORBS1 SP100 SPEN SPINDOC SRRM1 SRRM2 SRSF2 SRSF9 STIM1 STMN1 SVIL SYNM SYNPO2 SZRD1 TACC2 TAGLN2 THRAP3 TJP1 TJP2 TMF1 TMPO TNS1 TOP2B TPD52 TPI1 TRA2B TRIM28 WAPL WDR44 WIZ ZC3HAV1 ZYX
Column: pr1c00447_si_002.xlsx-Table_S3-Unnamed_21
Caption: pr1c00447_si_002.xlsx

Genes (20): CDK1 CDK12 CDK2 CSNK1E CSNK2A1 CSNK2A2 EEF2K GSK3B MAP2K1 MAP3K8 MAPK10 MAPK14 MAPK9 MARK1 PAK2 PDK3 RPS6KA3 RPS6KB2 SGK1 TNIK
Column: pr1c00447_si_002.xlsx-Table_S4-Table_S4_Kinase_enrichment_analysis_in_whole_phosphoproteome
Caption: pr1c00447_si_002.xlsx

Genes (20): CDK1 CDK2 CSNK2A1 CSNK2A2 GRK6 GSK3B MAP2K1 MAP3K8 MAPK13 MAPK3 MAPK8 MAPK9 PAK2 PDK3 PRKCD RPS6KB1 RPS6KB2 SGK1 SGK2 SGK3
Column: pr1c00447_si_002.xlsx-Table_S5-Table_S5_Kinase_enrichment_analysis_in_dynamic_phosphoproteome
Caption: pr1c00447_si_002.xlsx

Paper: PMC8750167
